Source: Rummagene, which extracts columns of genes from supplementary tables. Genes are given as human symbols even where the study used another organism, and not in the table's order.

Genes (396): ABCE1, ABHD6, ABI2, ABLIM1, ACP1, ACTA1, ACTC1, ACTN2, ACTN3, ACTN4, ADD1, ADD2, AGPAT4, AHCYL1, AMOT, ANKFY1, ANKRD17, ANKS1B, AP3S1, APC2, APEX1, APPBP2, ARL8B, ARNT2, ARPC1A, ARPC4, ATRN, BLTP1, BMPR2, BTRC, BUB3, BYSL, C1QBP, CAD, CALD1, CALM1, CANX, CAPZA1, CAPZB, CCDC92, CCNA2, CCT2, CCT3, CCT4, CCT5, CCT7, CD2AP, CDC20, CDC50A, CDK2, CDK4, CEP350, CHST10, CLASP2, CLCN3, CLDND1, CNBP, CNN2, COPS5, COTL1, COX5A, CRKL, CSTF2, CTPS1, CUL1, CXCR4, CYC1, CYFIP1, DCUN1D4, DDHD2, DDX17, DDX18, DDX21, DEK, DHX15, DLG1, DMD, DNAJB14, DST, DTNA, DUSP2, DUT, DYNC1H1, DYNC1I2, DYNC1LI2, DZIP3, EEF1B2, EGFR, EIF1AX, EIF2S1, EIF2S2, EIF4A1, EIF4E, EIF4ENIF1, EIF4G2, EPB41L2, EPRS1, ERBIN, ERH, ETF1, EXOSC5, EXOSC7, FADS1, FAM120A, FASTKD4, FBL, FBXO21, FBXW11, FLII, FLNA, FMNL2, FRYL, FXYD5, GAB2, GABARAPL2, GAS2, GC, GLO1, GLTP, GNL3, GOLGA7, GORASP1, GOT2, GPM6B, GPR107, GPRC5B, GRWD1, GSPT1, H2AZ1, HDAC2, HDDC2, HDGF, HERC2, HIPK1, HIPK2, HK2, HMBOX1, HPCA, HPRT1, HSP90AB1, HSPD1, HSPE1, IARS1, IFRD1, IL6ST, ILF2, IMP4, IMPDH2, IPO4, IPO7, IQGAP1, IQGAP2, KARS1, KIDINS220, KIF1B, KLHL27, KPNB1, KPTN, LANCL1, LAS1L, LDHA, LIMA1, LRP4, LRPPRC, LSM2, LSM7, LSP1, MACF1, MAD2L1, MAP1S, MAP3K6, MAP4K4, MAPK8IP3, MARCKS, MARF1, MCM2, MCM4, MCM5, MCM6, MCM7, MEFV, MPHOSPH10, MRPL23, MRPL9, MRPS18B, MTMR2, MTMR4, MTSS1, MTUS1, MYBBP1A, MYC, MYH10, MYH9, MYO10, MYO1A, MYO1C, MYO3A, MYO6, MYO9A, MYO9B, NAP1L1, NAPG, NCALD, NCBP1, NCBP2, NDUFAB1, NGRN, NIP7, NME1, NOC4L, NOLC1, NPM1, NPTN, NRAP, OAZ2, ODC1, PA2G4, PABPC1, PABPC4, PACS2, PALLD, PCBP1, PCNA, PDE4DIP, PDLIM5, PDZD2, PES1, PGK1, PHB1, PHB2, PHF10, PITPNC1, PLEKHB1, PLK1, PLK4, PLS1, POGZ, POLD2, POLE3, POMT2, PPAN, PPIA, PPIG, PPM1G, PPRC1, PRDX3, PRDX4, PREPL, PRMT3, PRPF31, PRPS2, PSAT1, PSMA1, PSMA2, PSMA4, PSMA6, PSMA7, PSMB2, PSMB3, PSMC6, PSMD1, PSMD14, PSMD3, PSMD7, PSMD8, PTGES3, PTK2, PTPRD, PUS1, PWP1, RAB22A, RABEPK, RACK1, RAD23B, RAN, RANBP1, RASSF3, RCL1, RDX, RFC4, RNF13, RNF141, RNPS1, RPL14, RPL18, RPL22, RPL6, RPLP0, RPS10, RPS2, RPS3, RPS5, RPS6, RRM1, RSL1D1, RTN4, RUVBL2, SAP30L, SCAMP5, SCD5, SCIN, SERBP1, SET, SF3A1, SF3B3, SH2B1, SH3GLB1, SHROOM2, SIRT2, SLC19A1, SLC25A3, SLC29A2, SMARCC1, SMTN, SNRPA, SNRPA1, SNRPB2, SNRPD1, SNRPD2, SNRPD3, SNRPG, SNX27, SORBS1, SORD, SPAG9, SPTA1, SPTAN1, SPTB, SPTBN1, SPTBN2, SPTBN4, SRM, SRPK1, SSB, SSBP1, SSH1, STARD7, STX12, SUPV3L1, SVIL, SYNCRIP, SYNE1, SYNPO, TANC2, TARDBP, TBC1D10B, TCOF1, TCP1, TFB2M, TFDP1, TJAP1, TMEM97, TMOD2, TNIK, TNKS, TNNI3, TNNT2, TNS2, TOMM70, TRIM28, TRIM37, TSC1, TSNAX, TSPYL4, TUFM, TXNL4A, TYMS, U2AF1, UBA2, UBE2E1, UBE2H, UBE2L3, UBL3, ULK2, UNG, USP1, USP46, UXT, VBP1, VCL, VDAC1, VDAC3, VPS52, WBP2, WDR43, WDR74, WSB1, WSB2, XPO1, XPOT, XRCC6, YWHAE, YWHAQ, ZFAND3, ZNF710, ZNF84
Column: oncotarget-08-49851-s004.xlsx-GCM_MAP4K4-Table_S4_Significantly_enriched_gene_sets_for_ESCC_subtypes
Caption: subtype was significantly enriched in gene sets namely, GCM_MAP4K4, ACTIN_BINDING and ACTIN_FILAMENT (Figure 3A, **Supplementary Table 4**)

Genes (58): ABLIM1, ACTN4, ADD1, ADD2, ARPC1A, ARPC4, CALD1, CAPZA1, CAPZB, CNN2, COTL1, CXCR4, CYFIP1, DMD, DST, EGFR, FLII, FLNA, FXYD5, GABARAPL2, GC, HPCA, IQGAP2, KLHL27, KPTN, LIMA1, LRPPRC, LSP1, MAP1S, MARCKS, MEFV, MTSS1, MYH10, MYH9, MYO6, MYO9B, NCALD, NRAP, PDLIM5, PLS1, SCIN, SHROOM2, SMTN, SORBS1, SPTA1, SPTAN1, SPTB, SPTBN1, SPTBN2, SPTBN4, SSH1, SVIL, SYNE1, SYNPO, TNNI3, TNNT2, UXT, VCL
Column: oncotarget-08-49851-s004.xlsx-ACTIN_BINDING-GENE_SYMBOL
Caption: subtype was significantly enriched in gene sets namely, GCM_MAP4K4, ACTIN_BINDING and ACTIN_FILAMENT (Figure 3A, **Supplementary Table 4**)

Genes (15): ACTA1, ACTC1, ACTN2, ACTN3, AMOT, CD2AP, GAS2, IQGAP1, MYO1A, MYO1C, MYO3A, MYO6, MYO9B, PALLD, TSC1
Column: oncotarget-08-49851-s004.xlsx-ACTIN_FILAMENT-GENE_SYMBOL
Caption: subtype was significantly enriched in gene sets namely, GCM_MAP4K4, ACTIN_BINDING and ACTIN_FILAMENT (Figure 3A, **Supplementary Table 4**)

Genes (171): ABCE1, ACP1, AP3S1, APEX1, BUB3, C1QBP, CAD, CANX, CCNA2, CCT2, CCT3, CCT4, CCT5, CCT7, CDC20, CDK2, CDK4, CNBP, COPS5, COX5A, CSTF2, CTPS1, CUL1, CYC1, DDX18, DDX21, DEK, DHX15, DUT, EEF1B2, EIF1AX, EIF2S1, EIF2S2, EIF4A1, EIF4E, EIF4G2, EPRS1, ERH, ETF1, EXOSC7, FAM120A, FBL, GLO1, GNL3, GOT2, GSPT1, H2AZ1, HDAC2, HDDC2, HDGF, HPRT1, HSP90AB1, HSPD1, HSPE1, IARS1, IFRD1, ILF2, IMPDH2, KARS1, KPNB1, LDHA, LSM2, LSM7, MAD2L1, MCM2, MCM4, MCM5, MCM6, MCM7, MRPL23, MRPL9, MRPS18B, MYC, NAP1L1, NCBP1, NCBP2, NDUFAB1, NME1, NOLC1, NPM1, ODC1, PA2G4, PABPC1, PABPC4, PCBP1, PCNA, PGK1, PHB1, PHB2, POLD2, POLE3, PPIA, PPM1G, PRDX3, PRDX4, PRPF31, PRPS2, PSMA1, PSMA2, PSMA4, PSMA6, PSMA7, PSMB2, PSMB3, PSMC6, PSMD1, PSMD14, PSMD3, PSMD7, PSMD8, PTGES3, PWP1, RACK1, RAD23B, RAN, RANBP1, RFC4, RNPS1, RPL14, RPL18, RPL22, RPL6, RPLP0, RPS10, RPS2, RPS3, RPS5, RPS6, RRM1, RSL1D1, RUVBL2, SERBP1, SET, SF3A1, SF3B3, SLC25A3, SMARCC1, SNRPA, SNRPA1, SNRPB2, SNRPD1, SNRPD2, SNRPD3, SNRPG, SRM, SRPK1, SSB, SSBP1, STARD7, SYNCRIP, TARDBP, TCP1, TFDP1, TOMM70, TRIM28, TUFM, TXNL4A, TYMS, U2AF1, UBA2, UBE2E1, UBE2L3, USP1, VBP1, VDAC1, VDAC3, XPO1, XPOT, XRCC6, YWHAE, YWHAQ
Column: oncotarget-08-49851-s004.xlsx-HALLMARK_MYC_TARGETS_V1-GENE_SYMBOL
Caption: subtype was significantly enriched in gene sets namely, GCM_MAP4K4, ACTIN_BINDING and ACTIN_FILAMENT (Figure 3A, **Supplementary Table 4**)

Genes (46): BYSL, CDK4, DDX18, DUSP2, EXOSC5, FASTKD4, GNL3, GRWD1, HK2, HSPD1, HSPE1, IMP4, IPO4, LAS1L, MAP3K6, MCM4, MCM5, MPHOSPH10, MYBBP1A, MYC, NIP7, NOC4L, NOLC1, NPM1, PA2G4, PES1, PHB1, PLK1, PLK4, PPAN, PPRC1, PRMT3, PUS1, RABEPK, RCL1, SLC19A1, SLC29A2, SORD, SRM, SUPV3L1, TCOF1, TFB2M, TMEM97, UNG, WDR43, WDR74
Column: oncotarget-08-49851-s004.xlsx-HALLMARK_MYC_TARGETS_V2-GENE_SYMBOL
Caption: subtype was significantly enriched in gene sets namely, GCM_MAP4K4, ACTIN_BINDING and ACTIN_FILAMENT (Figure 3A, **Supplementary Table 4**)

Genes (182): ABCC1, ABCC4, ACOX3, ADAM23, AGFG2, AKR1B1, AKR1C2, AKR1C3, ALDH1A1, ALDH3A1, ANXA9, ARHGAP32, ARMCX2, ATP10B, ATP2B1, B4GALT4, BAG2, BCAT1, BCL2, BDNF, BLVRB, C1orf116, CARD10, CAV1, CAVIN3, CD24, CD302, CEACAM1, CEACAM5, CEACAM6, CEACAM7, CELF2, CEP55, CHRDL1, CHST11, CHST7, CLCA4, CLIC3, COCH, COL4A1, COL5A3, CPEB3, CRABP2, CRNN, CRYBG2, CSGALNACT2, CXCR2, CYP26B1, CYP2E1, CYP3A5, DACT1, DENND2D, DLX5, DMD, DOP1B, DPYD, DUOX1, DZIP1, ECM1, EHD3, EHF, ELF3, EMP1, EMP3, ENDOU, EPHX3, EPS8L1, ETV5, EVPL, EYA2, FARP1, FBN2, FGF13, FGFR2, FHL2, FN1, FOSL1, FOXE1, FSCN1, FSTL1, FUT2, FUT3, FUT6, FZD7, GDPD3, GOLM1, GSDME, HEY1, HLF, HOPX, HRH1, INHBA, ITGA5, ITPKC, JAM2, KANK1, KAZN, KCNK1, LAMC2, LDHB, LGALS1, LOXL2, LYPD3, MAB21L4, MAL, MALL, MAN1C1, MFAP2, MGLL, MMP1, MPZL2, MXD1, NBEA, NLRX1, NMU, NR2F1, NT5C2, NTRK2, NUP50, NXPE3, ODC1, OSMR, PAX9, PBX1, PC, PDGFC, PIR, PITX1, PLCB1, PLEK2, POGLUT2, PPFIBP2, PPL, PRNP, PSCA, PTDSS1, PTN, PTPRG, PTPRZ1, RAB11FIP1, RAB6B, RANGRF, RASSF2, RBM47, RGS5, RHCG, RHOBTB1, RIPK4, RTN1, S100A14, SCNN1B, SERPINE1, SH3TC1, SIM2, SLC16A2, SLC31A2, SLC37A1, SLC47A1, SMAGP, SNAI2, SOX2, SPARCL1, STK17A, SUGCT, SULT2B1, TGFBI, TGM1, TIAM1, TMEFF1, TMEM40, TMPRSS11D, TMPRSS11E, TMT1A, TMX4, TNFRSF12A, TRIM29, TRIP10, TTC9, TXNRD1, VAV3, VPS37B, ZBTB18
Column: oncotarget-08-49851-s002.xlsx-185_signature_genes-Table_S2_Signature_gene_classifier_for_ESCC_subtypes_and_their_PAM_score
Caption: 11, 19%, ESCC3 (n = 13, 22%), ESCC4 (n = 15, 26%) (Figure 1C, **Supplementary Table 2**)

Genes (89): ABCA1, ABLIM1, ADAM12, ADRB2, AGR2, ALDH1A3, BIK, CA2, CCN2, CD24, CDH11, CDKN2C, CDS1, COL1A1, COL3A1, COL5A1, COL6A1, COL6A3, CYP1B1, DEPP1, ELF3, EMP3, EPCAM, EPHA1, FAM169A, FBLN1, FBN1, FGFR1, FGFR2, FN1, FST, GALNT10, GPX3, HAS2, IFI30, IGFBP3, IL18, IL1R1, KLK10, KLK7, KRT15, KRT17, LAMC2, LTBP1, MAP1B, MME, MMP2, MPZL2, MTUS1, NID2, NR2F1, NRP1, PKP2, PLAT, PLPP3, PLS1, PMP22, PPL, PRKCA, PRSS8, RECK, RGS4, RHOD, S100P, SERPINB1, SERPINE1, SERPINE2, SLC27A2, SLC7A5, SLPI, SORL1, SPOCK1, SRGN, ST6GALNAC2, SYNE1, TAGLN, TGM2, TMEM158, TNFAIP6, TPD52L1, TPM1, TSPAN1, TUBA1A, VCAN, VIM, WNT5A, ZEB1, ZHX2, ZNF165
Column: oncotarget-08-49851-s005.xlsx-Sheet1-Table_S5_89_EMT-core_gene_list_49_upregulated_and_40_downregulated_which_expressed_in_discovery_set
Caption: 89 genes were identified from the list that were expressed in our discovery set (**Supplementary Table 5**)

Paper: PMC5564812
